Source: Rummagene, which extracts columns of genes from supplementary tables. Genes are given as human symbols even where the study used another organism, and not in the table's order.

Genes (15): APC CXCL17 FOXA1 FOXM1 GDF10 GSN H3-3B NAP1L3 PIK3R3 PPM1F PTK2 SOX9 TET1 TGFBR1 WNT3A
Column: JCMM-26-287.nxml--Deregulated_protein
Caption: Different ceRNA networks and their mechanisms of action in HCC are summarized in Table **1**  Different ceRNA interactions in hepatocellular carcinomaPIK3R3FOXA1Aurora‐ATGFBR1Caspase ‐3 and ‐8FOXM1SOX9WNT3AAPCSmad2, Smad3PPM1FH3F3BIL‐6CXCL17GDF10TET1NAP1L3PTK2P21GSN

Paper: PMC8743668
